Paper: PMC9433977
Gene lists read by software from the paper's tables and supplementary files (Rummagene). Names were converted to human gene symbols, whatever the organism studied; row order is not kept.

Column: Table_1.DOCX-0-Gene_symbol
Caption: overlapping up-regulated genes and 76 overlapping down-regulated genes in GSE80178 and GSE100927 (Figures 2C,D). **Supplementary Table S1**  Supplementary The details of the overlapping DEGs  Click here for additional data file
Genes (165): AASS ACKR4 ADAM8 ADAMTSL3 ADAP1 ADAP2 AGRP ANGPTL1 ANGPTL5 ANGPTL7 AOX1 APOD ARID3A ASCL2 ASIC4 ASPHD1 ASPN AVPR1A BCHE BLNK BTC C3 C7 CA2 CASQ2 CCDC88B CCL3 CCN3 CCN5 CCR7 CD68 CDT1 CMIP COTL1 CPE CPED1 CSRP2 CSTB CTSB CXCL14 CXCL5 CXCL8 CXCR2 DCN DCSTAMP DHRS9 DSC2 DUSP18 ECM1 ELN F11R FABP5 FBLN1 FBLN5 FERMT2 FGL2 FHL5 FIBIN FOXC1 FRK GALNT6 GAS1 GCHFR GFRA1 GM2A GRB14 GSTM5 HEXIM1 HEY2 HLF HMGA1 HMOX1 HS3ST1 HSD11B1 HSPA6 IGF2BP3 IGFBP1 IGLL1 IL1RN IL21R IL27RA IL7R IRF7 ITGB1BP2 ITM2A KLHL6 KRT31 LIMK1 LPAR1 LPP LRCH2 LRFN4 MAOA MAOB MAP1B MAPK13 MATK MBOAT7 MMP1 MMP12 MYEF2 NECTIN4 NEXN NOXA1 NPY1R NRIP3 NTN4 OASL OGN OLR1 OMD OSR1 PAQR5 PARM1 PCOLCE2 PCYOX1L PDGFD PDLIM3 PHGDH PID1 PKD2 PKD2L1 PLD2 PLN PMAIP1 PPBP PPIF PSTPIP1 RELT RNF115 ROR1 S100A8 S1PR4 SDS SDSL SFRP1 SH2D3A SIGLEC15 SIRPA SLAMF7 SPART SPOCD1 SRMS ST14 STXBP2 SVIL TBX21 TMEM132A TMEM47 TNS1 TP53I3 TPM1 TREM1 TREM2 TSPAN2 TSPAN8 TTYH3 UAP1L1 UNC5B VENTX VGLL3 VIT VMO1 WEE1 ZEB1

Column: fpubh-10-963426.nxml--Unnamed_0
Caption: six overlapping hub genes, including CXCL8, IL1RN, MMP1, CD68, CCR7 and CCL3 (Figure 6A). **Table 2**  The details of the hub genesCXCL8IL1RNMMP1CD68CCR7CCL3
Genes (10): CCL3 CCR7 CD68 CXCL14 CXCL5 CXCL8 CXCR2 IL1RN MMP1 PPBP

Column: fpubh-10-963426.nxml--Unnamed_1
Caption: six overlapping hub genes, including CXCL8, IL1RN, MMP1, CD68, CCR7 and CCL3 (Figure 6A). **Table 2**  The details of the hub genesCXCL8IL1RNMMP1CD68CCR7CCL3
Genes (6): CCL3 CCR7 CD68 CXCL8 IL1RN MMP1

Column: fpubh-10-963426.nxml--Unnamed_2
Caption: six overlapping hub genes, including CXCL8, IL1RN, MMP1, CD68, CCR7 and CCL3 (Figure 6A). **Table 2**  The details of the hub genesCXCL8IL1RNMMP1CD68CCR7CCL3
Genes (10): CCL3 CCR7 CD68 CXCL5 CXCL8 ELN IL1RN IL7R MMP1 TBX21

Column: fpubh-10-963426.nxml--Unnamed_3
Caption: six overlapping hub genes, including CXCL8, IL1RN, MMP1, CD68, CCR7 and CCL3 (Figure 6A). **Table 2**  The details of the hub genesCXCL8IL1RNMMP1CD68CCR7CCL3
Genes (10): CCL3 CCR7 CD68 CXCL5 CXCL8 ELN IL1RN MMP1 MMP12 TBX21

Column: fpubh-10-963426.nxml--Unnamed_4
Caption: six overlapping hub genes, including CXCL8, IL1RN, MMP1, CD68, CCR7 and CCL3 (Figure 6A). **Table 2**  The details of the hub genesCXCL8IL1RNMMP1CD68CCR7CCL3
Genes (10): C3 CCL3 CCR7 CD68 CXCL8 ELN IL1RN MMP1 MMP12 TREM2

Column: fpubh-10-963426.nxml--Unnamed_5
Caption: six overlapping hub genes, including CXCL8, IL1RN, MMP1, CD68, CCR7 and CCL3 (Figure 6A). **Table 2**  The details of the hub genesCXCL8IL1RNMMP1CD68CCR7CCL3
Genes (10): CCL3 CCR7 CD68 CXCL5 CXCL8 IL1RN MMP1 MMP12 PPBP TBX21
